Gene lists read by software from the paper's tables and supplementary files (Rummagene). Names were converted to human gene symbols, whatever the organism studied; row order is not kept.

Genes (1843): TPST2, EME1, ANKS1B, NPR3, HSD17B4, ARHGEF9, CDH2, TIAM1, CYP11B2, BRAF, ALDH1A1, CNNM2, CDS1, ANTXR2, PTK2, LNX1, SMAD3, IDE, ECE2, HAO1, CTSC, AASDHPPT, IFNGR1, BACH2, GIPC2, CP, PTPRC, ANPEP, KIF1A, LGR4, DACH1, PRL, TLE1, TCERG1, PON1, BRD2, CTPS2, TRPV2, TXNL1, DSEL, PLAUR, B2M, TARBP1, MR1, PRSS1, TERT, ETF1, PRKCB, KMT2C, TXNRD1, SP1, PTPRS, KPNB1, PRDX6, CA1, ACTN2, CFH, FGFR2, FASN, DLG3, ACTN1, NUP214, LIG1, KCNMA1, BRPF1, NCR2, GPHN, MACROD2, PAF1, DCX, TP53, SEC24B, NNT, BPI, MMP16, MYH11, PRKAA2, ELMO1, BOC, CLIP2, LIFR, TBL1XR1, MAP4K4, CHN2, CHRM2, CRMP1, GAK, IL21R, RLBP1, POLK, RPGR, PLA2G4A, CUX2, ADARB1, UBE3A, ZHX2, RARB, CDC73, MNS1, GIMAP7, ENOSF1, PARP15, PAPOLA, NADK, CDC42BPB, VEGFC, ZAP70, GDA, FPR1, NVL, MIF, SERPINB10, ARFGEF2, POLM, GTF2IRD1, ATP2B4, PTPRK, GAD2, ABLIM2, SERPINB2, AIM2, DDB2, JAK3, SERPINB1, PLCE1, CPSF3, PRMT9, ABL2, NTNG1, ALDH18A1, NAT1, SERPINA5, KDM4E, CLINT1, KAT2A, LSP1, ABCB6, HDAC3, CSF1, ZFP64, SNX9, VAT1L, MEN1, TNFRSF21, RXRG, FUBP1, DLC1, SMTN, HNRNPA2B1, MSL3, EML1, TMPRSS15, GK2, CYP2C19, NR4A2, ACACA, TBC1D7, RNF144A, NRCAM, CYP11A1, BCAR3, PGM1, ADRA2A, VHL, KIF5B, CLEC4E, ARID4A, SPARC, ANKRD27, ASAP3, JAG1, PRKCQ, PRKAR1B, RNASEH2B, MTHFD1, BPTF, ZFAND2B, ALDH1L1, RNASEL, RASGRP1, TAF1, PKLR, IL5RA, KIF3C, ALDOB, PHF3, IFNG, CHEK1, NLGN4X, PC, ABAT, NFE2L2, RNF31, NFATC4, ADAM33, DNAJC6, FKBP5, ARHGAP5, ACADVL, PLCB3, ENAH, KRAS, GRM5, CD2, RAVER2, CSNK1G1, ARHGEF4, MYC, PLK4, ARHGAP20, WRNIP1, GOT1, BARD1, CAMK2B, LRRC4C, SGK1, SELP, PRLR, HDLBP, NRP2, DPYSL2, TJP1, UBAP1, KCNK10, ERN1, NUP133, GRB10, DDR2, MSL2, PTPN1, NFAT5, DMP1, APP, KDM2A, F7, GAPDHS, GLMN, SH2D3C, MAP2K4, DPP4, ARHGAP21, AKR1B10, CAMK4, DGKD, KPNA1, TUSC3, LY96, MAST1, FHOD1, HGF, CD300A, CD84, TLR8, FKBP6, SNAP25, CDCP1, ADAR, USP11, REG3A, RPA1, CPA4, ILK, GPC1, PLS3, ATG4B, SULT1B1, ZDHHC17, PATJ, EPHA4, DYRK2, CCNH, CTSE, SPEG, EPB41, ATRX, SIRPA, L3MBTL1, ARHGAP26, KHDC4, KDM7A, GSE1, CR1, TRIM32, MAPK1, A2M, RPS6, WNK1, TYW5, FTMT, MSH2, DDX23, PYGL, PHF20L1, MMP8, PRPF19, MRE11, FYB1, SLK, GPX6, IWS1, RPAP3, SAMHD1, AP1S1, SCIN, ZEB2, CFTR, CCNB1, BCAR1, HTRA1, CRAT, UCHL5, ITGA5, TIMP1, TBC1D14, LONP1, DDX18, PIP4K2B, ANK1, C1R, STARD13, IQGAP2, CUL1, FAP, ADSL, IGBP1, ACO1, VRK3, CYTIP, MARK3, DOCK2, CAND1, CLIP3, DLAT, ACHE, MPO, EPRS1, REG1A, DENND1B, IL1R2, IL12A, GUCY1A1, MTIF2, AMD1, FDPS, PARP14, INHBA, BTN3A3, IL13RA1, ETV6, SERPINE1, CTNNBL1, FLT3, CLK1, MUTYH, PAN3, KEAP1, APOH, FBXO4, COL20A1, EPHA5, ACE, CCR5, HSD11B1, PKD2, GLRX3, SKP2, C1S, TLR4, ZBTB33, MBNL2, MAN2B1, KLKB1, PTPN5, HECW1, NCR1, SUCLG2, MYH14, MYO1C, PHF2, DCLK1, SCARB2, CFI, CUL7, KIF7, CD1B, PTPN22, CD209, PLG, PCSK9, CXCR2, PPP2R3B, TNC, TNPO1, NTRK3, DPP7, ROBO1, CRYBB1, RORA, TEAD2, SLC3A2, PATL1, CSNK2A1, TPH1, EPHA3, YTHDC1, TNFAIP3, TOP2B, RAB6B, RARG, IL20RA, DDX3X, GEM, KAT6A, MTA1, ACSM2A, KIF2C, CYP3A4, F10, AP4M1, AGXT, RPS6KA5, GCKR, RNF8, CFB, AGO2, STAMBP, CYP2C9, ZRANB1, DNM1L, MPDZ, GBP1, MAP3K7, KMT5B, RPL5, DPP6, CXADR, IGF2R, DMD, CYP46A1, ALPP, CDYL, TAT, HMGCR, ACTN4, CDKN2A, CSNK1G3, SEC24A, USP21, REV1, KIFC3, ALDH2, ESRRB, EPHA8, GDF2, MST1R, WWC1, U2AF2, FOLR2, CD5, CD46, ZNF423, SAG, ZMPSTE24, PRKCH, PRP4K, KLHL12, SERPINA3, MASP2, ASPA, CYP2D6, STIM2, COL4A1, NT5C2, NPC1L1, KCNU1, CD1A, FCGR3A, ZIC3, PLCG1, PPP5C, KCNA3, MAPK10, PARP1, PFKFB1, FOXP1, TF, DNMT3A, FLT1, IGF2BP1, RNGTT, ACVRL1, BLM, THBS1, DUSP22, OXCT1, EPHB1, ATP1A2, PTK2B, CLEC4M, FARSB, RORC, H3C2, UBQLN3, ARHGEF25, LAP3, PCK2, SDK2, CDH20, RAF1, SND1, CDC7, PRDM2, INPP5D, USP2, CALCRL, CYP2A13, FCAR, PLAA, FLT4, ATR, CYP7A1, RHPN2, AKR7A2, RIMS2, PDE5A, CSF2RA, KDM8, DBF4, UPF1, STS, HMGCS1, CAPN2, SPOP, HGFAC, NONO, ADH1A, LGR5, MAOA, EIF4B, GRB14, LRP6, PAPOLG, TNS2, PRMT7, PABPC3, CDC6, FIGNL1, SERPINI1, DSP, THOP1, CSF1R, DDR1, ASMTL, NRG1, ITGB2, RPS6KA3, TP53BP2, IRF5, FLNB, DARS2, TOP3A, FOXP2, POU2F1, CADM1, PIAS2, CNTN5, MYO5A, HYDIN, SEMA7A, BRDT, ICAM5, MAPK6, ZFP28, USP13, ZSWIM2, GORASP2, PRKCD, ASH2L, DNTT, TYK2, SCML2, PUM2, VCAM1, CSNK1G2, SEC24C, FARSA, NCAM1, MMP13, NGF, KCNJ12, BTK, MLH1, TEC, MARF1, NRAS, ARHGEF11, USH1C, F9, SFTPD, DPYSL5, GPS1, CARM1, SEPTIN6, TMPRSS11E, NDOR1, MEFV, NRP1, VCL, SNRNP200, ADA2, CNTN1, SIX1, APPL1, HOXB1, KDM5C, SMARCA4, GLE1, SYTL4, C2, KLF5, SEPHS1, DTNA, ZC3H12A, HDC, OBSL1, ANTXR1, TGFBI, AXL, ATP1A1, CYLD, CASC3, PLXNB1, HBG2, FH, TKT, KLHL11, GIMAP4, NCOA1, SOS1, MTMR6, MTPAP, ARHGEF6, CLEC4C, RPL10L, RIOX2, DPYD, ETV1, LSS, P4HA1, PDE2A, ANXA6, AP1B1, PRSS3, ROBO2, ADAMTS5, CNR1, TPP1, ZHX3, MVK, ARHGEF7, DAZAP1, MMUT, AKR1D1, TXK, NT5C3A, PITRM1, PTPN11, F2R, CLIP1, ATG4A, CEACAM5, TGM2, PCDH7, ME1, PTPN14, SMYD3, ZNF483, L3MBTL2, TICAM2, CFP, IFI16, ATP4A, PDK3, PTPRG, IL6R, SPRED2, UBA1, MSH6, ITGAV, G3BP1, KLHL3, HNF4A, C6, LIG4, C8A, FMR1, ACTG2, BCL9L, PDZRN3, KCNK1, GAS6, LCK, NEDD4L, USP19, GRIP1, UBXN7, BTG2, ITGA4, TEP1, FOLH1, TGFBR1, F2, DGCR8, USP33, MAOB, EFEMP2, ALDOA, SHMT2, SRP68, CCT3, USP7, DMPK, SF1, SYT4, BTN3A1, UPF2, PREX1, IQUB, RNF41, BMP7, PTPN23, XIAP, NRDC, PABPC1, IKBKB, UBR5, CTPS1, HARS2, DNMBP, NLRP1, PRDM10, HSPA1L, TNK2, MMP1, MERTK, LIG3, GLS, CLIP4, NECTIN1, ADAM22, CLIC2, DHX9, AKT1, PFKM, POLG, SPG7, PTEN, ITCH, THPO, HERC2, SLC4A1, KDM2B, GLB1, NAF1, PDE6C, TRIM37, FLNA, VRK1, CACNB4, PIK3CA, PADI4, BRD1, CADM3, CYTH1, HSPA2, MARK2, ASAP1, BTRC, TLN1, UGP2, SEMA4D, NOTCH1, TOPBP1, DNM2, LIPF, PUS1, KDM4A, FLI1, PMS1, DLG2, GGT1, POP1, DNMT3L, IL33R, RPS6KA1, KIT, HMGB3, BIRC5, IL2RB, HNRNPL, PLCG2, RCOR1, CYTH2, TNIK, GRM3, KMT2A, HNF4G, CA2, CD58, PDILT, ARHGAP25, DMAP1, PPP1R12A, HTT, PSIP1, MAP2K7, RBM47, FASLG, TUBA1A, TNNT2, MPP2, CBLB, FBN1, ALDH3A1, GRK2, TTK, SMAD2, DAAM1, EEF1B2, ST18, CDC16, RGS6, SV2C, GRM1, SYT17, IL20, EBF1, DYSF, GMPS, APAF1, THRB, ZHX1, LRP1, RXRA, MSN, MBTD1, PDE4D, SORL1, PPT1, SRPK1, TP63, HK1, PAX6, IQSEC1, WAPL, VAV1, FAN1, ADAMTS13, EPHA7, GLRA1, BCHE, TRPV4, DICER1, CAMTA1, RB1, NEO1, EEF2, CES1, SERPINA10, ZFAT, CASQ1, UMPS, ARID1A, GBA3, ARHGEF1, STAP1, IL7R, INPP5F, GC, CASP8, HK2, NUP153, NEK7, NR1D2, PRKCG, CYC1, HS3ST5, RANBP3, OASL, OBSCN, CNTN2, LPA, MYBPC1, ATL1, OCRL, ACADM, FER, ITGAX, FARP1, C8B, CPN1, MGA, LIMK1, XDH, LAMP3, EIF2AK3, RGS9, SYN1, HSD17B11, ETV4, SULT1E1, C7, DOK2, INSC, LCP1, MMP10, LYN, C5, TEK, SLIT2, PDE4C, SMAP1, GART, MAPKAPK3, EXOSC10, ITSN2, DRD3, PKP2, IL1R1, STAM, KDM4D, PCK1, HGD, CFHR1, MNDA, DDX47, PSPC1, BUB1, SETDB1, MST1, FCER1A, STK26, EXOSC9, PAK6, PCDH9, MMP9, HNF1B, TSHZ3, GGA2, GIMAP1, PGLYRP3, CACNB2, IL13RA2, EXO1, UBA2, EFNB3, SERPINA12, OGT, MSH3, FLNC, DDX53, CSF2RB, FANCE, TRAF6, ZNF24, PPP1R13L, RET, VPS33A, MTR, PLEC, SULT2A1, WIF1, FGB, AOC2, RPL17, RGS3, PMM2, HK3, IL1RAPL1, PLEK, RERG, PGLYRP4, PRF1, ELF3, CDK12, CDC25B, POLRMT, PRKAB1, NLRP7, PTGS1, TP73, CFHR2, RUNX1T1, PLCB2, TGM3, CHRNA1, REL, GTF2B, MAPK3, DDB1, RASA1, EPHB2, GCK, NR5A2, SEC24D, APCS, CARD11, TCP1, DBT, POT1, GUCA1C, NTRK2, MYBPC3, CAT, EPN1, PMS2, SPINK5, MTRR, SKAP1, ABCC1, CPD, RBBP7, MYH7, PLA2G7, NTF3, PPP1CB, ASIC1, MTOR, LEPR, PKP1, CHRNA4, MAPK8, MAP3K9, ZMYND8, RALGDS, IGF2BP3, PRPSAP2, ELL, CLK2, APPL2, MAPRE3, SERPINC1, RBBP8, ERBB4, TRIM9, SATB1, AOC3, PIWIL1, ADCY10, STK3, ASS1, CUL4A, SPTBN1, STAT1, HCK, CRY1, NCF2, TRIM29, SVIL, TGIF2LX, NCOR2, GGA3, BMX, CCR4, INPPL1, NELFE, MAT2B, ALDH5A1, EHBP1, ACLY, GATB, CBL, KLK4, KCND3, MAGEA4, CSDE1, APC, MAGI2, SSRP1, LEMD3, RAP1GAP, KRT5, MLKL, MED15, EHMT1, AKR1C3, AXIN1, PHKG2, HMGCS2, ACACB, CRKL, COL4A2, F13A1, PTGIS, OTC, PGR, HDAC4, PDK4, KNG1, NPC1, CAMK2A, CWC27, TUB, KIF18A, PKN2, FCRL1, SI, ESR2, MET, TBC1D22A, ACAT2, LMAN1, CRISP2, CASP1, CDKL5, TNFRSF11B, ZBTB16, USH1G, C3, RCOR3, ICAM1, HTR1B, ARFGEF1, PIAS3, PMP2, CLTC, SYNCRIP, ZFYVE9, CLCN5, KRIT1, VIM, MAEL, ACOT12, GBA1, ZC3H4, RHCG, PTPRT, SRPRA, HS2ST1, DDI1, PRKN, BMPR1B, CAP1, PUM1, SLC14A1, CHAT, PARP10, LPO, GLI1, PTPRM, DAPK1, DAO, ZNF512, DYRK1A, NTRK1, IL3RA, CELF4, NEU2, PIK3CG, CPM, SH2D1A, CXCR4, AGT, TDRD5, FGFR1, VRK2, SIL1, ITGB1, CR2, HDX, MMP3, GALNT2, GHR, MDC1, SENP7, CFL2, PLEKHA6, RBFOX1, SEZ6L, CD1E, RFC1, COL18A1, NR1H2, TLR3, TERF2, DOT1L, CYP19A1, NAALAD2, PYGM, CLASP1, GSK3B, RPRD2, CNTN3, EGFR, COMP, LILRB1, NLRP3, ADSS2, TNPO3, HNF1A, GRIA2, TRIM28, SERPINA7, POU2F2, USP5, FGFR3, PLK3, HSP90B1, PDE10A, NSD1, LDLR, SMAD4, PAPSS1, PTPRZ1, ALOX15, PPP2R2A, PTPRF, ROCK2, PPIL2, RGS7, FGG, NKTR, ABLIM3, FHL1, USP8, ARIH1, TNFAIP6, PTPRR, RNMT, GABBR1, CIRBP, MPP1, NUF2, STK10, SMO, HSPA5, QPCTL, TTBK1, AGAP2, ZNF268, JUP, CDH1, MELK, FBXL5, IL17RA, ALOX12, ALB, PROS1, EPAS1, JAK1, JAK2, MCTP2, MYOF, LINGO1, TRIM33, CCT2, ARHGAP10, CYFIP1, AKAP13, SPTAN1, FSHR, SCRIB, CAMK2G, E2F1, CTBP2, TRIM5, RHOB, SPEN, PTPN3, SIGLEC7, BDP1, RGS17, ZNF484, GMIP, INTS3, KDM4C, ADH6, PRDM9, DDX10, SYMPK, PARP12, PPIG, KLK5, RGS12, DDX25, FLG, INMT, DCP2, CD1C, DLEC1, ANGPT1, COLEC12, ITGA2B, KIRREL3, NLRP12, LTF, CCND1, SMS, HIF1A, CREBBP, XPO5, MME, TRIM45, FBXL3, PNPT1, GPX1, TAPBP, ACMSD, GPI, HHIP, DAXX, GPX5, DNM3, IL2RG, PTPN4, PNLIP, NLRP4, ACTN3, HOMEZ, CYP2E1, HTATSF1, APLP1, PDE3B, BCL6, KLHL40, HRH1, MYO6, CAMK1G, LILRB4, CHRNB2, CHL1, ADGRB3, ELP4, ITGAM, TOP2A, ARHGAP11A, KAT5, IGHMBP2, POGLUT2, EED, XPNPEP1, PROX1, PPIP5K2, LILRA2, BHMT, COL9A1, MBD1, MAD1L1, MID1, ADAMTS1, FAS, PIK3R1, ACP3, TBC1D1, ADRB2, XYLB, IL10RA, NOS2, RRN3, ACTA1, ARAP2, KIF11, SUPV3L1, CD4, CYP2C8, GRIK2, ESRRG, CLCNKA, ACAD11, ASPH, NDST1, CAB39L, CYP1B1, PAK5, NCBP1, CYP21A2, BMPR2, RANBP2, SATB2, ARHGAP35, ABCB10, RBFOX2, OXSM, PPP1R3A, CTNNB1, ERCC1, IGF1R, PRMT5, NFE2, RHOA, GIMAP2, ERAP2, PDE1B, CD1D, CDC25A, IFT54, RGS18, MAX, SSH1, ROR2, MID2, MASP1, CSF3R, PNLIPRP1, NLRX1, HRG, CHI3L2, TBC1D20, FUT8, CLK3, ERAP1, HSP90AA1, ATG7, DIS3, ANGPT2, ADAMTS4, GALNT10, EPHX2, MICAL2, CWC22, KLHL2, ATIC, RPE65, ELAVL4, GCDH, ACAD8, PLEKHA4, ITK, EBF3, ADCYAP1R1, MTF1, ZMYND10, KIF1B, TBX3, TBK1, CRP, PTBP2, CYBB, AR, PIK3C3, YARS1, ALK, PDE8A, FGF12, CUL3, GRM7, PDGFRB, SCG2, IL22RA1, SIGLEC5, FECH, LRRC4, NRXN1, EPHA2, KARS1, MAGI1, PDE4A, OPRL1, UHRF2, NEBL, PAN2, NSD3, EYA2, ME2, KCNK2, STK4, TXNIP, RRM2, DCN, KSR2, TDG, GAD1, DPP3, KIFC1, NR3C2, CPB1, PELI2, RYR1, APOBEC3G, BIN2, PDLIM1, RIMBP2, CD180, GPD1, IL4R, DNM1, ARFGAP2, CHD1, SOS2, HPX, TOP1, RUNX1, EPHB3, CDH13, ELAVL1, LGMN, CBS, SYK, MAP3K5, ARHGEF12, SERPING1, PI4KB, CHEK2, REPS2, KIF15, A1CF, IPO13, POLI, UBLCP1, ERBB2, TICAM1, ALKBH3, IRS1, ATP1B1, CCNT1, IL6ST, CTCF, BTN1A1, TARS1, TLL1, KIF9, GP1BA, P4HB, CXCL12, PLK2, TLR10, NFASC, PBRM1, IFNLR1, BMP1, IDH1, KYNU, TLR2, CSNK1D, SETD7, BAP1, ACTB, LILRB2, KIR3DL1, TSHR, HEXA, PHF8, CPA3, AP3D1, CTNNA1, SCAF8, NCK2, DPYSL3, HSPA8, PPP2R1A, PTPN9, CDC25C, SH3GL2, KLC2, VWF, WWP1, IFIT2, FANCM, GAS2, EIF2AK2, CPA1, NUP107, AK5, ATP7B, DOCK1, TUBGCP4, PRMT3, RAE1, ECE1, NUP98, ITGA2, ARHGAP15, EIF4A3, MYT1, NOS3, METAP1, BRD3, SULT1C3, PRC1, NR3C1, FGF13, EPB41L3, ROCK1, RAC1, STK24, SKA3, AP2B1, MRPS5, APLNR, ATP7A, CEACAM8, VPS53, KAT2B, PLEKHA5, CPS1, ATP2A1, CTNND1, SET, AOC1, RNF43, ACTR8, PNLIPRP2, CYP1A2, RAB27B, BCKDHB, KIF3B, F5, PLK1, SUN1, GTF2F1, SUPT5H, ARID1B, NLRP10, MAP2K6, MAPK7, FN1, ACVR2A, CBX5, ETFDH, GNE, GTF2I, MCM6, NCAM2, WRN, PRIM2, COL6A3, TGIF1, ACE2, NUP85, ESRP1, TLR5, L1CAM, PIK3R2, MAP2, ZNF292, PRKG1, FGA, NTNG2, YTHDC2, LARS1, THBS2, SDHA, KLK3, HNRNPD, BAG3, NCKAP1, ADH7, BIRC2, CYP1A1, FXR2, ACAP1, SOX17, KDM6A, RIPK1, VAV3, TTN, FNBP1, PAH, CTSG, CYP51A1, STEAP3, EDIL3, ERBB3, ZFHX3, CEL, BCAM, L3MBTL3, FOXO1, DLG5, PCLO, ABL1, HSPA6, MPP7, RECQL, PARG, PTPRE, SSH2, KIAA0319, NEK2, GSN, ALOX5, KPNA2, CNNM4, CYP2A6, AGPS, GLYR1, ZBED1, MED17, SPIRE1, PTPRN, RAVER1, HSP90AB1, RNF128, CAMK1D, CUL4B, PRKACA, DMC1, GABBR2, ROS1, PRKCI, AHCY, PAIP1, SLC8A1, NR1H4, SRP54, F11, GBE1, TRIP10, PCCA, NR1H3, PPP1R9A, MIEF1, KDR, TLR1, PTPRD, TBX5, RP2, HBD, PTPRO, PPP3CA, CUL5, GUSB, TRNT1, TPR, CAPN9, AKT2, OPRK1, POLH, MAP2K1, DOCK9, DDC, ANOS1, PHYH, BUB1B, ORC1, EIF4G3, PEG3, S1PR1, SPTA1, SUN2, FYN, PPARG, ADH1C, HCN4, SYTL2, IFIH1, XPO1, HNRNPH2, RBM11, PPP2R5C, RASEF, PDCD4, ATXN1, CPB2, SH3PXD2A, GABRB3, PDE9A, RYR2, PREP, ESR1, IDUA, NFKB1, FHL5, ALOX15B, PIP4K2A, SAMSN1, TJP3, TMA16, PLXNC1, ENPEP, PIGR, TRAFD1, ADH1B, PRKCA, SIRPG, AGO1, GRIK1, KLK6, ADCY5, COL3A1, FTO, STK11, ACVR1, RANGAP1, SYT1, AMPH, ITGAL, DPYS, SERPINA1, RIGI, TIAL1, POFUT2, MGAM, BPHL, MARK1, FCRLA, SH3GL3, CHIT1, FES, RBMX, GTF2E1, PDE4B, CTSA, ZC3HAV1, PARP2, CYP2B6, SFMBT2, GBP3, FCN1, ITGB3, XRCC5, FRS3, ENPP4, APBA1, CPA2, SYN3, NFATC2, CENPE, HRAS, PDHA1, NEDD4, F8, ACVR2B, SIRPB1, CADPS, CNOT1, GNAS, GATA3, SMG7, GZMA, CASK, API5, INSR, NF2, PALS1, SREBF2, NSUN4, ESYT2, HDAC7, DCC, MMP2, GPSM2, PTPRN2
Column: srep26483-s2.xls-S-table2-Unnamed_1
Caption: Supplementary Dataset

Genes (1807): ARHGAP25, LRRC4, BDP1, KIF3C, IL12A, FIGNL1, APOBEC3G, COLEC12, PDE9A, NAF1, PDE4A, IPO13, RGS3, HERC2, MAST1, AHCY, UBAP1, CPSF3, ROS1, HRH1, C1S, ASPH, ATIC, ANPEP, PLA2G7, DLAT, PPP2R3B, ATR, KRT5, SMG7, MAGI2, PDILT, ERBB3, RNF8, TSHZ3, ESRP1, DDX10, IRF5, DPP3, NOS2, XYLB, PITRM1, NUP133, KAT6A, SIL1, CP, IQSEC1, ITGB2, EGFR, KIF1A, ZC3HAV1, ANTXR2, TYK2, BCL6, MSL2, ZFAT, MNDA, CYTH1, TBC1D14, SERPING1, H3C2, KDM4A, PRKCB, NEO1, KIFC3, DLG5, NLRP12, POU2F1, NR1D2, SETDB1, INPP5F, NLRP3, XRCC5, CASP1, ATP1B1, SOS2, APC, CCT2, ACTR8, ACAD11, TOP2B, DOT1L, MTPAP, LILRA2, SAMSN1, CFB, CRKL, FLNA, NCK2, SORL1, BUB1, ACVR1, CHEK1, CXCR4, DCC, ARHGEF12, CLCN5, FYB1, TLR2, EEF1B2, PON1, TEAD2, SLC14A1, ITGA2, FKBP6, MAN2B1, ST18, ACE2, MSH3, KDM2A, CACNB4, RBBP7, CDC7, PREP, ACACA, TAPBP, ATG4A, GRIP1, ACAT2, ALOX15B, F2R, POGLUT2, HGF, DAO, F10, KLKB1, PNLIPRP1, SUCLG2, WWP1, NRDC, CNNM2, CYLD, ACADM, TBX3, NOTCH1, ADCY10, PPP1CB, TOP1, GPHN, NDOR1, CDC16, SI, JUP, UHRF2, CENPE, API5, SKA3, JAK1, PTPRC, MAOA, MED17, FPR1, GABRB3, CEACAM5, MME, SCRIB, PLEKHA4, FGFR3, GEM, EPB41L3, PRKCQ, DPYSL5, ARID1B, DAXX, PRKAB1, HDAC7, ELL, SERPINA5, LCP1, TLN1, CCNB1, NLRP1, IGF1R, DMP1, LIG4, VRK2, CPB2, CTNND1, ADAMTS4, MAPK3, MAP2, PTBP2, USP13, RNF128, ALOX15, SYMPK, C7, DAAM1, CDC6, ADH1B, TLR3, ABLIM3, DNMBP, LAMP3, FHL5, NELFE, SERPINI1, ZNF512, MIEF1, IL5RA, ZHX2, SMAD4, EPHA5, IFIH1, CD180, PTPN14, ATXN1, CLEC4E, FCRL1, MRE11, DDX18, EDIL3, PTPRE, RORA, KCNK2, HNF4G, TGIF2LX, PIK3R1, TRIM45, NPC1L1, CDC73, REG3A, SPEG, TEK, INTS3, RASEF, ACADVL, KLK6, NFATC4, SFTPD, CHRNB2, TERT, SATB1, ACP3, ALDH1L1, LONP1, ROBO1, SUPT5H, KDM8, TIAM1, KCND3, ALOX12, SETD7, HARS2, PROX1, HSP90B1, GRM3, SSH1, RALGDS, GPX1, NR4A2, KLK5, IGF2BP1, TCP1, KMT5B, EPHB2, CD1B, TPST2, MELK, FBN1, DHX9, IL6ST, RUNX1T1, F8, ZFYVE9, ETV6, TRIM29, MAP3K7, CXCL12, RGS7, SULT1B1, PHYH, DENND1B, ABL1, BMP7, CD300A, PAF1, CD1D, PRKCH, MARK1, CBS, CLIP4, MYO5A, SMAP1, TLR1, ERCC1, MYH11, SREBF2, IFI16, BTN3A3, PYGM, ACVR2B, KAT5, INHBA, PKD2, UBE3A, LYN, MASP2, ZNF484, STAMBP, PREX1, BIRC5, NFE2L2, FGF12, PDCD4, MNS1, HSP90AB1, USP21, CYP1B1, TXNL1, RHPN2, P4HB, PRKAR1B, STK26, MTF1, PAPOLA, FCGR3A, MSH2, MAGI1, DAZAP1, CAMK2B, HCN4, PIK3R2, CFL2, TTK, ICAM5, DNM1, BMPR1B, PTPRN2, NR3C2, RAC1, SEC24A, CASC3, APPL1, RYR1, TF, CAMK1G, BRD2, MST1R, PTPRO, PPP2R5C, DNMT3L, AP1S1, KCNA3, FHOD1, TJP3, GLI1, TGIF1, SMO, DLG2, PLK2, SV2C, CTNNA1, HK1, MBTD1, TNFRSF21, NADK, DMPK, GIMAP4, AGO1, PADI4, TRPV2, STARD13, PDE4B, ETV4, ITSN2, BHMT, PRSS3, ZEB2, RPS6KA1, KLK4, CHEK2, ADAMTS5, RIOX2, INPPL1, ZAP70, NEDD4, EXOSC10, DNMT3A, DDB2, HSD17B11, ENOSF1, TDRD5, AMD1, RET, IFT54, RPAP3, NRG1, MYO6, ACTN4, UPF2, NCOA1, RHCG, CDH1, ERBB4, IDH1, RFC1, FOXO1, UBA1, CHRNA4, CDKN2A, CRMP1, PCDH9, KCNK10, GABBR2, SYTL4, KIF7, USP8, CFP, CALCRL, MIF, AKR1B10, PDGFRB, PPP3CA, ITGAV, USP19, ZRANB1, IFNGR1, ERAP1, MSH6, MET, PAK5, PLK4, PIWIL1, PNLIP, ENPEP, ABCB6, HNRNPA2B1, NCF2, MAX, SCG2, ADRA2A, TRIM33, RBFOX2, SH2D1A, CCR4, CDH20, NUP85, RNGTT, MAT2B, SLIT2, KRIT1, PRKG1, PTPN4, COL4A1, CA1, CDH13, GLE1, ANXA6, SNAP25, NSD1, HDLBP, PATL1, ALDH18A1, TNIK, SYT17, HTATSF1, TNFAIP6, CBL, TBC1D20, APLNR, TUBGCP4, SEPHS1, TEC, PRMT7, AP4M1, CFHR1, RASGRP1, MARF1, TICAM1, CXADR, CYP2D6, GSN, RBM47, FTMT, QPCTL, PTPRS, SERPINA10, ZBTB33, MAPK10, CDC25B, AOC2, RCOR3, CLIP1, GBE1, XDH, ASS1, ABCB10, KMT2A, PDE2A, MAGEA4, GCK, ATP7B, MTIF2, GUCA1C, KIF18A, SH3GL2, SRPRA, CAPN9, REV1, BRDT, BCKDHB, PTGS1, RECQL, SEMA4D, RNF144A, CXCR2, PPIG, GART, GTF2F1, MAEL, CSDE1, SET, DPYSL3, ATP2B4, PI4KB, PRKCA, BCAM, ZC3H4, TLL1, HDX, CES1, PLCG2, MBNL2, FOXP2, BLM, PCLO, STS, SAMHD1, L3MBTL1, PGLYRP4, ATRX, RRN3, ACVRL1, ABAT, STK11, TP63, UBR5, GPSM2, PIGR, IDUA, PRKCI, HTT, TMPRSS15, ACTN2, PIAS3, MPP1, BOC, IRS1, FLT1, PDE5A, ADH6, TIAL1, DBT, GBA1, SFMBT2, EYA2, GRIK1, PFKM, CYP19A1, DNM2, ADA2, GLRA1, RANBP3, SSH2, TP73, C8A, DICER1, PLEKHA5, PLXNB1, POLI, GK2, CRP, ACLY, ICAM1, FCRLA, ITGA5, ARHGEF6, NONO, SKAP1, EXOSC9, DPP6, POLH, THBS2, GRM5, MLH1, RHOA, SIGLEC5, MACROD2, U2AF2, LRP1, RAVER2, PRMT5, MPP2, ETF1, NR5A2, CTSA, MAP2K7, MBD1, CUL4A, SMYD3, RRM2, SPRED2, ADH7, BPTF, GORASP2, SERPINE1, CYP21A2, CFI, FTO, OASL, C6, SNX9, SERPINB1, RIGI, ADH1A, PKLR, PAH, ZMYND8, HSPA1L, TRPV4, ZHX3, LEMD3, ALOX5, PTPN9, REL, HNF1A, HDAC4, PSIP1, SERPINC1, L3MBTL3, GBA3, HDAC3, SCIN, DCP2, PAPOLG, VEGFC, TNK2, POP1, APCS, PAK6, GPD1, IL4R, PRDM9, SND1, EHMT1, FSHR, CTBP2, TNNT2, DLC1, KIF3B, CLEC4C, NF2, NFASC, FAN1, OXCT1, HK2, KIF9, FAP, CPA3, KDM7A, ARFGAP2, ABCC1, FH, ALKBH3, PCSK9, CADPS, ARID4A, CDC42BPB, HCK, DNM3, MERTK, AKR7A2, CWC22, RAP1GAP, ESYT2, PALS1, IKBKB, ROBO2, YTHDC2, PTPRR, LARS1, HPX, EEF2, LTF, DPP7, NEK7, PIK3CA, GLMN, PTPRZ1, HSPA5, COL18A1, CD5, HS3ST5, FARSA, PPP2R2A, CPN1, BRD1, RP2, FECH, RPS6KA3, GBP3, NCAM1, TLR8, PTPN11, HMGCR, ECE2, SIX1, FARSB, AMPH, CYP51A1, ME2, EIF2AK2, JAK2, CBX5, MGA, TEP1, BCHE, SLC3A2, TNC, WIF1, BCAR1, PLCB2, SULT2A1, PTPN23, SMS, CSF2RB, DSEL, CD46, DDI1, GDF2, LGR4, TPH1, CADM1, MASP1, ITGAM, CDK12, KDM5C, IL13RA2, GTF2E1, KHDC4, MAD1L1, CLINT1, DGKD, KIF15, MICAL2, GOT1, ADAM33, CAP1, KIF1B, ITGAX, MTA1, CUL5, BPI, ADRB2, RB1, ADAM22, GBP1, FASN, KIF11, ASMTL, TNFAIP3, F7, NECTIN1, HNRNPL, TRAFD1, LILRB4, NLGN4X, CLASP1, CDKL5, MMP13, MMP16, EPHA7, RBM11, NLRP7, FOLR2, HSD17B4, ACTA1, NLRP10, TGM2, BAG3, ATP1A2, PLAUR, PARG, ATG7, GATB, TNPO3, SPG7, CEL, CARM1, HMGB3, KLHL2, TOPBP1, LEPR, GAS6, KPNA2, COL6A3, ITK, FGB, RPS6KA5, TSHR, PPP5C, LIG1, PNPT1, F2, PRKN, CARD11, CTNNB1, GPS1, ANGPT1, SIRPA, CSF2RA, MARK2, MAP3K5, PATJ, PARP12, SPTA1, EPN1, GALNT10, SDK2, CTPS1, RAB6B, RNF41, CSNK1G3, PRP4K, NVL, PIK3C3, TJP1, CR1, PEG3, CDYL, ADSL, NTRK1, ZDHHC17, CAND1, SATB2, S1PR1, SPTBN1, TRIM32, CBLB, SYNCRIP, EPHA3, GUSB, PHF3, USH1C, ENAH, ASIC1, GCDH, SENP7, UBA2, AXL, PUM2, TPR, CAMK2G, RGS12, KDR, NRXN1, ZBTB16, IL20RA, CTSG, GC, PDLIM1, CHAT, RERG, PFKFB1, VRK1, HSPA6, UMPS, ARHGAP5, CD2, PRSS1, ZIC3, ILK, CNOT1, EPHA8, DCLK1, TP53, SYK, CDS1, CUX2, MTMR6, F5, FHL1, COL4A2, BIN2, GRM7, SKP2, NPC1, SCARB2, TCERG1, LINGO1, BTK, TRAF6, RANBP2, ATP4A, PTPRD, DCX, HECW1, SIGLEC7, CD1C, GAD1, B2M, RBBP8, TUBA1A, ACAD8, EIF4A3, WWC1, BIRC2, FARP1, FGA, KYNU, ALDH3A1, FMR1, PDE10A, GRB10, TBC1D7, TLE1, CYP2A13, MAP3K9, RGS17, ADCY5, SIRPG, LDLR, RUNX1, RARG, IL6R, NGF, ZC3H12A, SMAD3, AGT, HBD, SRP54, ASAP1, RYR2, SYT1, MAPRE3, MTRR, FCER1A, PRLR, FOXP1, CPS1, GMPS, MAPK1, TAF1, ITGA4, HOMEZ, GALNT2, ARIH1, PDK4, CYBB, POFUT2, CRY1, EFNB3, KPNA1, STAM, GRK2, CNTN1, MPP7, FBXL3, ALK, ARHGAP15, CNNM4, TUB, MSN, ZNF423, TMPRSS11E, TBC1D1, ERBB2, KIF5B, RHOB, BCAR3, OBSL1, HNF1B, RBMX, CAB39L, POLRMT, MID1, MAP4K4, CSNK2A1, ITGB3, SNRNP200, GPI, CLIC2, NEBL, EPB41, A1CF, PHKG2, CTPS2, FGF13, SOX17, ESR2, IL20, CDC25A, GAD2, C2, BTRC, ROCK1, ROCK2, THBS1, KLK3, BRPF1, CLIP3, DBF4, IL33R, CSF3R, ELP4, AP1B1, AKT2, ARHGEF1, CD4, TBL1XR1, ARHGEF4, MYO1C, AGXT, CUL4B, SP1, CCND1, CD84, CHIT1, UBLCP1, PPIP5K2, CD209, GZMA, CCT3, CHD1, SAG, NUP214, SVIL, PRKCD, LPA, AP3D1, CLTC, XPO1, CNTN5, RAVER1, PPP1R9A, IL1RAPL1, C1R, CRAT, TXNRD1, GIMAP1, CUL3, PDE4C, CYP7A1, PLA2G4A, ASAP3, MTOR, KLHL12, FKBP5, TNPO1, STK3, DLEC1, ZMPSTE24, ZNF292, EPHA4, ANKRD27, GLB1, ESRRB, ECE1, ERN1, CAMK4, EPHB1, VPS53, HMGCS1, TLR5, ANKS1B, REPS2, SEC24D, AP2B1, KLF5, PKP1, RIMS2, RGS6, ACTN1, CFTR, IWS1, ARHGAP26, SERPINA12, LSP1, CLCNKA, CDCP1, GRIK2, ALDH5A1, DMAP1, ACOT12, TRIM9, MMUT, PTPN3, GHR, CD1E, CYP2A6, NEK2, RPL10L, MMP2, APOH, ZBED1, ADGRB3, PTPRK, AKAP13, RXRA, CWC27, CPM, ACACB, ARHGAP20, USP11, GDA, VAV1, CYTIP, PTPRT, SSRP1, PRPSAP2, USP33, TOP3A, PLCB3, GUCY1A1, GMIP, INMT, CSF1, GABBR1, TRIM5, CD1A, SRP68, UBQLN3, BPHL, IL2RG, CFHR2, PRMT9, VAT1L, TP53BP2, NSUN4, FASLG, LIG3, ADSS2, CHRM2, DDC, EML1, PPP1R3A, KCNU1, SUN1, PMM2, GIMAP7, EED, DOCK1, APPL2, KIRREL3, CHN2, SERPINB10, IGBP1, NFAT5, USP2, FCAR, TKT, AKT1, DDB1, LSS, MAPK8, NAALAD2, ITGB1, EPAS1, NTNG2, ABL2, LCK, FN1, F11, ATP2A1, PAPSS1, ACTG2, CLIP2, SMTN, ASH2L, DARS2, ARAP2, MYC, CPA2, NT5C2, AIM2, PTK2B, CYP2C19, CRISP2, PMS2, SHMT2, BRAF, TRIM28, PAN2, PAX6, YTHDC1, SMAD2, PARP15, IFIT2, WAPL, AKR1C3, DPYS, MAOB, CUL7, PSPC1, APP, LAP3, CLK2, CAMK2A, PTPRN, CTCF, HTR1B, EPHB3, THRB, REG1A, HDC, ZFP64, AXIN1, NNT, FXR2, MCTP2, NCOR2, COL3A1, RNF43, ARHGEF7, GPX6, PRKAA2, PLEK, MTHFD1, TERF2, PTPN5, SLC4A1, IL1R2, MMP3, KDM4C, CFH, PUM1, MAPK7, CLK3, TDG, PRMT3, L3MBTL2, POU2F2, ACSM2A, LRP6, ANK1, MAPKAPK3, AR, JAG1, SEC24B, CEACAM8, MYBPC1, IQGAP2, OBSCN, IFNLR1, PPP1R12A, DAPK1, PDE8A, NR1H4, PRDX6, KIR3DL1, CYP3A4, ATP7A, CTSE, ATP1A1, PARP2, CYC1, ACVR2A, ETFDH, PC, POLG, VWF, SERPINA3, PPIL2, LMAN1, VAV3, PLK3, DPYSL2, KLHL3, KSR2, PTPN22, AOC1, GP1BA, RPS6, TBC1D22A, TBK1, NLRX1, ZNF268, ACTN3, RPL17, APBA1, PIP4K2B, ARHGEF9, CYP11A1, POLM, CLEC4M, NCR1, IQUB, GAK, FLG, HSPA8, CSNK1G1, VCL, PRDM2, PLCE1, INSR, THPO, NRP2, PELI2, RPRD2, RNF31, PTPRG, IL21R, CPB1, PTK2, ABLIM2, ESRRG, HSD11B1, SF1, PRDM10, HNRNPH2, BMX, VIM, ZFHX3, PRKCG, DOCK9, TICAM2, BARD1, ESR1, ANGPT2, GLYR1, PDE1B, SIRPB1, CASK, CELF4, CYP46A1, ME1, ARFGEF2, ARHGAP11A, SEPTIN6, RBFOX1, FUBP1, EIF4B, EPHX2, NEDD4L, MCM6, RCOR1, NR3C1, NDST1, PDE3B, IL7R, NCAM2, F13A1, HS2ST1, EHBP1, CIRBP, NPR3, ACHE, GTF2I, RPE65, PBRM1, DRD3, CYP11B2, CREBBP, BAP1, CPD, ALDOB, MVK, RAF1, ACO1, MEN1, HOXB1, CHRNA1, DCN, MSL3, KAT2A, ETV1, SDHA, SH3GL3, MYOF, FBXL5, TUSC3, ITCH, CUL1, HMGCS2, MAPK6, MR1, KDM6A, KIFC1, VRK3, C5, EBF1, PARP10, CSNK1G2, TLR4, NUF2, MEFV, NSD3, MMP10, E2F1, ARHGAP10, PHF2, HSPA2, LIMK1, SULT1E1, CDH2, CYP1A2, SYN3, NTF3, RAE1, KDM4D, PPP2R1A, TYW5, LILRB1, PRC1, MARK3, EXO1, SLC8A1, PTPRF, HBG2, DDX3X, SCML2, DIS3, KNG1, SYTL2, PKN2, DDX23, SEMA7A, KCNJ12, TPP1, PCCA, NKTR, UCHL5, LIFR, DMC1, HAO1, FLI1, ORC1, MGAM, PNLIPRP2, NAT1, NLRP4, DOCK2, DSP, PRPF19, MMP1, IL3RA, FGFR2, TGFBR1, KAT2B, RPGR, DNAJC6, BCL9L, ZHX1, CYP2C8, NFE2, CNR1, MYBPC3, NUP98, ZFP28, PABPC1, INSC, JAK3, RASA1, SEC24C, DPYD, BTN3A1, PLCG1, CYP2C9, SEZ6L, SPINK5, CSF1R, HSP90AA1, KIF2C, PCK2, RGS9, GCKR, INPP5D, XPNPEP1, GLRX3, KCNK1, ACTB, FGFR1, STIM2, PTPRM, ADH1C, ELAVL4, FER, ALDH1A1, RARB, AASDHPPT, STAP1, TRNT1, SYT4, MMP8, C3, RIMBP2, ASPA, FAS, ZFAND2B, ROR2, GGA3, PLXNC1, NCKAP1, GATA3, KLC2, TGFBI, DDR1, CADM3, PMP2, FLT3, RORC, IFNG, ZSWIM2, PAIP1, ELF3, LNX1, CRYBB1, ITGAL, MED15, DGCR8, BTN1A1, HYDIN, PROS1, ACMSD, NCR2, NTRK2, GRIA2, CHL1, PDHA1, COL9A1, PIK3CG, CPA4, HIF1A, NRP1, OGT, HRG, UBXN7, CASQ1, DYRK1A, RPL5, AKR1D1, VHL, ELAVL1, FLNB, DOK2, THOP1, GSK3B, PARP1, L1CAM, PLG, PHF8, RNASEL, ACE, DMD, NFKB1, POLK, COL20A1, POT1, LIPF, OPRK1, FANCE, NTNG1, STAT1, GIMAP2, GAPDHS, SUN2, RAB27B, A2M, DPP4, RXRG, SGK1, BMPR2, TXK, SERPINA7, ARHGEF25, FCN1, NUP153, CYP1A1, NRCAM, CYFIP1, MDC1, ARFGEF1, CSNK1D, SERPINB2, KMT2C, ITGA2B, MAP2K1, BMP1, CTSC, SH3PXD2A, NT5C3A, PRKACA, TARBP1, ALB, SMARCA4, METAP1, PIP4K2A, TRIM37, TARS1, TGM3, CCNH, KIT, TTN, WRN, DYSF, TNS2, ADARB1, EBF3, LGR5, KIAA0319, APLP1, EIF4G3, MTR, CYP2E1, CLK1, NCBP1, BUB1B, TXNIP, DNM1L, FLNC, CA2, XPO5, AGPS, TOP2A, PPARG, HTRA1, GPX5, DLG3, GTF2IRD1, PYGL, WRNIP1, SPOP, TNFRSF11B, PDK3, PKP2, IL2RB, ELMO1, GLS, WNK1, CNTN3, ALDOA, EPRS1, FDPS, USH1G, PLK1, NOS3, PRL, MST1, UGP2, ALPP, MPO, MUTYH, GTF2B, PCK1, FYN, TTBK1, AOC3, NUP107, PGM1, C8B, FNBP1, CCNT1, NTRK3, CR2, NFATC2, LGMN, ENPP4, FRS3, CD58, IL13RA1, ATL1, KRAS, TMA16, HGFAC, EPHA2, OCRL, SYN1, PUS1, MYT1, AK5, CACNB2, MPDZ, PPP1R13L, GNAS, CTNNBL1, ADCYAP1R1, LILRB2, COMP, KPNB1, MLKL, RGS18, LY96, HEXA, IL1R1, AGAP2, MAP2K6, MYH7, ARHGEF11, MAP2K4, FBXO4, CAMK1D, CYTH2, GRB14, DNTT, USP5, PGR, MRPS5, EME1, NR1H3, GNE, EIF2AK3, LPO, DTNA, PLEKHA6, CPA1, SPEN, ARID1A, DACH1, PDE6C, SULT1C3, SOS1, CYP2B6, IGHMBP2, LRRC4C, STK4, BACH2, XIAP, HK3, TLR10, ANTXR1, IL10RA, KCNMA1, STK10, IGF2R, CNTN2, FLT4, MMP9, IDE, PIAS2, HNRNPD, P4HA1, MID2, OPRL1, ZNF24, CHI3L2, BRD3, GGA2, ERAP2, SELP, ATG4B, PMS1, USP7, PHF20L1, DDX25, OXSM, BTG2, CAPN2, CAMTA1, PDZRN3, KARS1, MYH14, VPS33A, G3BP1, F9, HNF4A, PLEC, SH2D3C, DDR2, RNMT, SPTAN1, PTEN, KEAP1, GRM1, ARHGAP35, FUT8, SRPK1, ACAP1, KDM2B, HGD, TRIP10, TAT, STK24, PRIM2, RNASEH2B, FOLH1, TBX5, VCAM1, FGG, PAN3, ARHGAP21, ADAMTS1, GAS2, PGLYRP3, PTGIS, CASP8, KLHL11, HHIP, APAF1, DYRK2, SUPV3L1, PARP14, PLAA, ANOS1, UPF1, RIPK1, IL22RA1, PTPN1, SLK, DDX53, AGO2, FES, PLS3, STEAP3, YARS1, GIPC2, PCDH7
Column: srep26483-s2.xls-S-table3-Unnamed_1
Caption: Supplementary Dataset

Paper: PMC4880911 (part 1 of 2)
